Paper: PMC5547529
Gene lists read by software from the paper's tables and supplementary files (Rummagene). Names were converted to human gene symbols, whatever the organism studied; row order is not kept.

Column: 12891_2017_Article_1705.nxml--Gene_symbol
Caption: fold changes found using the microarrays, mRNA levels for a selection (Tables 5 and **6**)  qRT-PCR primer sequencesACTA1BDNFCOL5A1DESEIF4BIL6MARK4MTFP1NPM1PRSS23TUBD1TFRCTNFATUBA8RPLP0
Genes (14): ACTA1, BDNF, COL5A1, DES, EIF4B, IL6, MARK4, MTFP1, NPM1, PRSS23, TFRC, TNF, TUBA8, TUBD1

Column: 12891_2017_Article_1705.nxml--Gene
Caption: fold changes found using the microarrays, mRNA levels for a selection (Tables 5 and **6**)  qRT-PCR primer sequencesACTA1BDNFCOL5A1DESEIF4BIL6MARK4MTFP1NPM1PRSS23TUBD1TFRCTNFATUBA8RPLP0
Genes (15): ACTA1, BDNF, COL5A1, DES, EIF4B, IL6, MARK4, MTFP1, NPM1, PRSS23, RPLP0, TFRC, TNF, TUBA8, TUBD1
